Paper: PMC8248988
Source: Rummagene, which extracts columns of genes from supplementary tables. Genes are given as human symbols even where the study used another organism, and not in the table's order.

Column: elife-68380-fig1-figsupp1-data1.xlsx-Sheet1-Figure_1_-_Supplement_1a
Caption: Source data for analysis of ER protein levels in Figure 1—figure supplement 1a and c
Genes (21): CALR, CALR3, CNPY2, EDEM3, EOGT, ERP44, FKBP7, FKBP9, KDELR1, KDELR2, KDELR3, P3H1, P3H2, P4HB, PDIA2, PDIA3, PDIA4, PDIA6, RCN1, RCN2, RCN3
